Paper: PMC5198960
Gene lists read by software from the paper's tables and supplementary files (Rummagene). Names were converted to human gene symbols, whatever the organism studied; row order is not kept.

Column: CAS-107-1776-s010.docx-2-Primer
Caption: Table S1. Oligonucleotide sequences and antibodies used in this study. Table S2. Read numbers for RNA‐seq analysis. Table S3. Gene expression profiles for 48 ABC transporters and Wnt signaling‐related proteins as determined by RNA‐seq analysis. Table S4. Mutation status of CTNNB1, APC, and TCF7L2 in colon cancer cell lines  Click here for additional data file
Genes (9): ABCB1 ABCC1 ABCC2 ABCC3 ABCG2 BIRC5 CTNNB1 GUSB TCF7L2

Column: CAS-107-1776-s010.docx-4-Gene
Genes (51): ABCA1 ABCA10 ABCA12 ABCA13 ABCA2 ABCA3 ABCA4 ABCA5 ABCA6 ABCA7 ABCA8 ABCA9 ABCB1 ABCB10 ABCB11 ABCB4 ABCB5 ABCB6 ABCB7 ABCB8 ABCB9 ABCC1 ABCC10 ABCC11 ABCC12 ABCC2 ABCC3 ABCC4 ABCC5 ABCC6 ABCC8 ABCC9 ABCD1 ABCD2 ABCD3 ABCD4 ABCE1 ABCF1 ABCF2 ABCF3 ABCG1 ABCG2 ABCG4 ABCG5 ABCG8 BIRC5 CCND1 CFTR MYC TAP1 TAP2
